Paper: PMC2653206
Source: Rummagene, which extracts columns of genes from supplementary tables. Genes are given as human symbols even where the study used another organism, and not in the table's order.

Column: v1.xml-Table_2-Unnamed_0
Genes (7): IRF6, LPL, PSMA1, TOR1A, TOR1B, YTHDF1, YTHDF2
